Paper: PMC4596861
Source: Rummagene, which extracts columns of genes from supplementary tables. Genes are given as human symbols even where the study used another organism, and not in the table's order.

Column: pone.0139790.s001.docx-1-Table_B_Primers_used_for_qRT-PCR
Caption: Clinical characteristics of the patients included in this study were in Table A in **S1 File**  Figure A- Deregulated p53 target genes in stable SK-Hep–1 cell line overexpressed MEG3.Expression of p53 target genes was examined by qRT-PCR and normalized to GAPDH. The bars represent the relative fold change of downregulated genes (CDC25C, PLK1, EZH2, BIRC5) in stable SK-Hep–1 cell line transfection with overexpression vector pcDNA3.0-MEG3 compared with stable SK-Hep–1 cell line transfection with blank vector pcDNA3.0 and SK-Hep–1;Table A- Clinical Characteristics of the Patients; Table B- Primers used for qRT-PCR.(DOCX)  Click here for additional data file
Genes (9): BIRC5, CDC25C, EGR1, EZH2, GADD45A, GAPDH, PLK1, SESN2, TGFA
